Gene lists read by software from the paper's tables and supplementary files (Rummagene). Names were converted to human gene symbols, whatever the organism studied; row order is not kept.

Genes (8): SUPT20H, C4A, C2, PLAC8, C6, C5, C12orf57, TBL1XR1
Column: RA-015-D5RA02693H-s001.pdf-5-Unnamed_1

Genes (12): SUPT20H, HMX1, C3, C7, C5, C9, C6, PLAC8, TBL1XR1, C2, C4A, BBS9
Column: RA-015-D5RA02693H-s001.pdf-9-O2; RA-015-D5RA02693H-s001.pdf-9-C2

Paper: PMC12080216
